Paper: PMC8113449
Source: Rummagene, which extracts columns of genes from supplementary tables. Genes are given as human symbols even where the study used another organism, and not in the table's order.

Column: 41467_2021_22927_MOESM3_ESM.xlsx-Supplementary_Figure_7-Unnamed_2
Genes (5): BRD2 CDC20 KLKB1 MYC PSMA7
